Gene lists read by software from the paper's tables and supplementary files (Rummagene). Names were converted to human gene symbols, whatever the organism studied; row order is not kept.

Genes (6): C2 C3 C4A C5 C6 C7
Column: 1476-4598-12-87.nxml--ID
Caption: A direct correlation between RASSF**1**  Clinicopathological characteristics of patientsC1C2C3C4C5C6C7

Paper: PMC3750604
